Paper: PMC5719578
Source: Rummagene, which extracts columns of genes from supplementary tables. Genes are given as human symbols even where the study used another organism, and not in the table's order.

Column: 12862_2017_1100_MOESM1_ESM.docx-1-Locus
Caption: profiles and genetic data to examine the impact of the last interglacial-glacial cycle on **1**  Detailed information for each species. Table S2. Summary of key statistics for sequences of each studied species. Table S3. Detailed information for ENM analyses. This includes estimates of model fit and the relative percentage contributions of the climatic variables to the ENM models for each species studied. (DOCX 68 kb)
Genes (38): ADGRA3, AMER3, ARSI, BCR, BEGAIN, CCR4, CCR7, CEP350, DACT2, DIDO1, FBL, GAPDH, GPR15, GPRC6A, HERC1, HMGB2, JCAD, JMJD1C, KLF15, P2RY8, PES1, PHLPP2, RAG1, RBM6, RNF6, RPRD2, SETD1B, SHANK2, TENM1, TET1, TMEM132B, TTC28, TYR, UBN1, USP38, VPS50, ZBTB43, ZNF618
